Paper: PMC8406911
Source: Rummagene, which extracts columns of genes from supplementary tables. Genes are given as human symbols even where the study used another organism, and not in the table's order.

Column: 13046_2021_2080_MOESM1_ESM.docx-1-Antigens
Caption: (P = 0.002) as well as lymph node metastasis (P = 0.023) (Supplementary Table **S1**)  Additional file 1
Genes (11): SSB YBX1 CTNNB1 GAPDH CIRBP CCND1 VEGFA PTBP1 PTGS2 CD44 MMP7
